Gene lists read by software from the paper's tables and supplementary files (Rummagene). Names were converted to human gene symbols, whatever the organism studied; row order is not kept.

Genes (19): AARS1, CARS1, DARS1, EPRS1, FARSA, FARSB, GARS1, HARS1, IARS1, KARS1, LARS1, MARS1, NARS1, QARS1, SARS1, TARS1, VARS1, WARS1, YARS1
Column: media-2.pdf-7-Unnamed_0

Genes (7): CARS1, EPRS1, FARSB, IARS1, SARS1, WARS1, YARS1
Column: media-2.pdf-8-KARS1

Paper: PMC11142201
